Paper: PMC6603405
Source: Rummagene, which extracts columns of genes from supplementary tables. Genes are given as human symbols even where the study used another organism, and not in the table's order.

Column: jcav10p3526.nxml--Cytokines
Caption: Cytometric Bead Array Human T helper**1**  Selected cytokines and their related pathways activity on tumours 15-19IL-2IL-4IL-6IL-10TNFINF-γIL-17A
Genes (6): IL10, IL17A, IL2, IL4, IL6, TNF
